Gene lists read by software from the paper's tables and supplementary files (Rummagene). Names were converted to human gene symbols, whatever the organism studied; row order is not kept.

Genes (5): NCALD, LYAR, CYP1B1, NOP14, MTSS1
Column: oncotarget-05-4040.nxml--Gene
Caption: be expressed significantly different between the two groups when adjusted for multiple testing (Table **2**)  Blood leukocyte gene expression profiles of ovarian cancer patients, unguided analysisComparison of Group B vs. Group A, a negativ fold change indicates a down-regulation of gene expression. The moderated t-statistics generated the p value in the same manner as an ordinary t-test. Adjusted p value is also known as q-value or FDR. This is a Benjamini and Hochberg's method to control false positivesPDIA3P / PDIA3CYP1B1LYARNOP14NCALDMTSS1

Paper: PMC4147304
